Gene lists read by software from the paper's tables and supplementary files (Rummagene). Names were converted to human gene symbols, whatever the organism studied; row order is not kept.

Genes (7): BCL9L, CD44, GAPDH, MMP2, MMP7, NGF, TIMP2
Column: oncotarget-07-81026.nxml--Gene_symbol
Caption: the manufacturer. The complementary strand of DNA (cDNA) was synthesized by reverse transcription of **1**  Primers sequences used for quantitative real-time PCRGAPDHRNGFTrkAP75β-cateninC-mycCD44MMP2MMP7TIMP2BCL9-2

Paper: PMC5348374
